Gene lists read by software from the paper's tables and supplementary files (Rummagene). Names were converted to human gene symbols, whatever the organism studied; row order is not kept.

Genes (914): SOAT2 RGS10 HAMP PYGL ADH1A TSHZ2 NDRG2 ASB9 ATF7IP2 CCDC69 PDIA4 WFIKKN1 NT5E ENG SLC26A3 ALDOB SCD VWCE PRR15L ORM1 CTSO SUSD3 LCN12 SLCO4C1 IGFBP4 SLC1A2 FCN3 HNMT RBP5 ACY3 MT-ND4L MARCHF2 SLC15A1 ETNPPL PDZK1 MYO7A KHK CTSB ROBO1 MPV17L MLXIPL PROS1 CRIP2 TAL1 HYAL1 DUSP6 DERL3 KRT6C FEZ1 FST DHCR7 HSPA5 SERPINI1 NR0B2 HPX DCDC1 ZG16 DUSP9 SORL1 FMO5 GC LEPR HGFAC RHOB SLC43A3 MICALL2 CSF3R FADS1 SCG5 F11 LGR5 SORBS1 LEFTY1 LAPTM4B GYPB TSPAN8 IFI16 SLC22A9 GUSB PECR JUN BHMT2 DNAJC22 LIPA TNFSF10 ABCD3 KCNH2 DIO1 ZFHX4 KLF12 GLDC ANGPTL3 AFMID APOL6 SLC17A9 FGF23 DBI MVD C8A KNG1 ACACB TM4SF5 DDC SLC15A4 VAMP5 MT2A HBB RBP4 ART5 MAB21L4 FADS2 ANPEP SH2D4A SERPINA7 SLC5A9 LYZ HMMR ACP5 ITIH3 UBE2L6 SCML1 MAOA MT-ND2 SOX6 SMLR1 AKR1C2 MYH14 HPR DGAT2 SELENOP SRGN NFIA GLYCTK PDGFRB GMFG TMEM37 GSTA1 DHRS7 H2BC21 CYP3A5 ARHGEF40 CLDN5 RAMP2 PPP1R16A H2BC5 EGFR PYROXD2 CCND1 STAP2 TMEM176B HPD HBG2 TIPE1 HMGCS2 FTCD TCEAL8 F13B KYNU AKR1D1 F10 PF4 TNNC1 REEP5 SLC47A1 TXNRD2 BAAT HLA-B ORM2 ASPDH ACSL4 NR1I3 PSME2 MGST1 ENPP1 SLC38A4 TGFBI CYP4F3 STEAP2 APOB ABCG5 GGH APOC1 COL3A1 PHYH CYP51A1 GPAM SORD RPS4X SERPINA1 AMN ITGA1 ABHD14B SERPINF1 FAXDC2 GJB1 GK IGFBP1 KLB RAB32 SDC2 VSNL1 NPW CYBA SERPIND1 SP100 ZCCHC2 PROX1 A1BG PLA2G1B APBB1IP SLC7A9 SORBS2 FAM3B TM4SF4 DECR1 GATA1 CPQ TMT1B MYCT1 ACSF2 SERPINA11 STAB2 AMDHD1 LYL1 SPON2 APOC3 SLC37A4 LYVE1 F12 NMI SERPING1 GLS2 ZEB1 OXT APOH FAH H3C8 PLP2 IFI6 MT-ND5 LOXL4 ALDH1A1 ACSS3 EPO SERPINA6 DNAJB9 CYP4F2 LRG1 AVP FLT1 MT-CO3 MT-ND6 LDHD PDCD4 CEBPA CD14 MMAB PLIN5 LBP PCOLCE S100A9 FDPS KRT222 TEK SUGCT SLC39A4 KDELR3 MT-CYB FAM111A ANGPTL8 C1GALT1C1 AGMO EPB42 IGF2 COLEC11 SMIM24 S100A4 RNF128 C8B PCOLCE2 CCDC198 FXYD1 ACOX2 FKBP7 TF CD93 AQP3 HBM HSPA1B IDI1 BCAM SULT1A2 TMEM82 CD7 MBNL3 IL1RAP IRF8 TGM2 H2BC11 GPX7 OAS1 MYC PTPRN2 CPN1 APOE ST3GAL6 MYL4 ACADSB GLUD1 ACSM3 SRD5A3 LDHA APOL2 SCARA3 RRM2 GALK1 TMPRSS6 ELOVL2 ABAT HADH LDB2 ABCA5 ABCC2 GOLT1A PRAP1 ALAS2 ADH6 ZMAT1 RBP1 ACAT1 MCCD1 MT1M SPP2 MYLK RFESD PSTPIP1 HABP2 HSPA1A ECH1 HBZ SLC4A1 RAC2 SH3PXD2A IRF2 APOC2 EMP3 DPYS MANF TM7SF2 GZMK SGCE PROC SULT2A1 SLC39A5 CPT1A MSMO1 TRIM55 GCKR GPD1 ESPN HSD3B7 FGB SLCO2B1 KLKB1 ERO1B ANXA9 UROC1 ADH4 CTSD RNASE2 CFH AMBP AKR1C1 LMO7 CPB2 FETUB SLC30A1 ACSS1 ASS1 F2 PDIA3 CDHR2 HSD17B2 NTS APOA4 DNASE1L3 GOT1 SARDH FGA EFNA1 PPBP INSIG1 CHCHD2 SLC67A1 KIF12 SAA4 HSP90B1 PDE3B CLEC1B GAS2 MBL2 ACSS2 SLCO1B3 ENPP7 PARP14 CXCL12 ICAM2 SPRY1 EXOC3L4 SDSL SIL1 ITPR2 ETNK2 SYCE1L PLG CGNL1 SLC25A18 CA12 PEX6 LEAP2 HOGA1 HGD CDHR5 TGFBR2 H4C11 PSMB8 CD82 CD36 SULT1A1 IL17RB SLC25A25 TMEM140 HSD17B7 MT-ND4 ATF5 AGTR1 THRB TMEM59 PRDX4 ACMSD CLMN VCAM1 AGXT2 FMO1 CLDN14 CA5A TMEM176A STAT2 FKBP11 TMEM52B MEIS2 LPA MGMT MT1X MT1G NEU4 CYP3A7 FGG SLC13A5 GIMAP4 ACADVL TSPAN7 MPZL2 CYP27A1 CDO1 SLC38A3 C3 TMT1A CTSH SPTA1 ANKRD37 MT-ATP6 DCN AGMAT IL32 GSTO1 PARP12 CADPS2 ACSM2B TCEAL5 RPS6KA3 GADD45B USP18 TMEM220 ITM2B OLFML3 CFI TENM1 PIK3C2G INHBE MT1E CCR6 ARSL CBLC SLC25A47 DHRS3 ARID5A POSTN TMEM97 STARD10 PC CCL20 SLC2A2 NAALADL2 HMGCR TCIRG1 IFITM3 CYP4A11 ARHGDIB MT1F TRIM6 GPX3 SH3TC1 HP NFE2 RBP2 EPHX2 H2BC9 CD4 FABP1 H2AC6 DLK1 TIMP3 PAQR9 ALCAM PLEKHA2 PSME1 CTSF PLVAP H2AC8 GFRA3 TDO2 SERPINE1 CAT ASGR2 PRG4 ASL HSD17B8 CD302 BCHE NR2F1 PON2 HLA-C MMAA MT-ND1 CBR1 ACAA1 EBP LRMDA SLC22A7 A1CF ETV4 HBA1 PRODH2 VWA1 VTN HBG1 FAM151A XPNPEP2 PLA2G12B CCPG1 POMC RBKS AHSP GSDMD B2M RNASE4 MST1 PNMA3 AGT CDH15 RARRES2 H2AJ CRHBP NR5A2 SHFL CLGN PLPPR1 SLC30A10 CP RDH16 COL2A1 NAT8 MT1H FGL1 GSTT2B GATM CCL15 EVA1A MRC1 GYPA SCN9A NID1 KLF1 MTSS1 FXYD2 PAH AGXT FAM162A MET SQLE TCIM TNFRSF14 HS3ST3B1 TAPBPL MT1B HLF FABP3 GPC3 SLC22A31 ACOT2 F7 OAF UPK3A H1-2 FDFT1 NR1H4 MT1A HRG LGALS2 FAM178B C5 APLNR PEG3 FOLH1 SELENBP1 ABCA8 LTBR SULT1C4 AGFG2 CDH5 SQOR CLDN1 MAOB TUBA4A ZEB2 C1R SDF2L1 TNS1 GFI1B C1QC HBA2 MASP1 HAAO CLDND2 PGAM2 MT-ND3 HAL MOGAT3 A2M ATP2B2 PPP1R3C ECHDC3 ECM2 CLYBL DNAJA4 TST HSD17B11 CHST13 SLC27A2 TFPI C2orf72 OTC LGALS3BP ACOT13 SUCLG1 PNP AHSG CLU CYB5A CIDEB ALDH8A1 MT-ATP8 CYP4V2 ANG PCSK6 CAMK2N1 LAPTM5 GLTPD2 ITIH1 CYP2J2 POR PRLR RHBG ALDOC PPIB GIPC2 SKAP1 RGN IFI35 SULT1E1 SERPINC1 DCDC2 ALB HSPB1 TYROBP C1QB CXCL14 GSTA4 C1QA APOA5 SERPINA10 ACSL5 HEMGN ERAP1 PGLYRP2 NPC1L1 GNG11 PPARG BPIFB2 H3C10 RPL10A BKGD CAVIN2 HJV PTPRH PLGLB1 SEMA4G SNORC UBA7 TMEM86B SMIM1 C1orf115 CYP8B1 GAMT APOA1 CHPT1 LCAT FOXP2 ITIH2 N4BP2L1 SERPINA5 MUC3A GLYATL1 FCER1G DIPK1A AIG1 SLCO1B1 LGALS1 PCSK9 NPR3 ACAT2 MS4A6A SLC7A2 HHEX PLEK KDR ASGR1 PIK3AP1 PEG10 CNRIP1 GALT CYP19A1 PCK1 CXCL17 SKIDA1 APOM CPS1 MT1HL1 SERPINF2 CEACAM1 ABCA6 TBC1D8B TFR2 MBNL1 ZNF395 IL17RE TTR SPINK1 MASP2 IFITM2 ACSM2A PON3 C2 FCGRT SLC17A2 THPO ADGRG6 HBE1 BTN3A2 CRYL1 IGSF1 ALDH1L1 SLC51A GPHA2 DNAJB1 IL1R2 MEP1A ERP27 PBLD LIPC MTTP COL5A2 TAT SOBP SCARB1 NINJ2 HMGCL CHN2 DYNLT5 GMNN AQP11 RASGRP2 APOA2 BGN PLGLB2 POLD4 ASPG LECT2 HMGCS1 ABCC6 ETFB HSPA6 PLOD2 ANKS4B AIF1 C4BPB GNMT CA2 CPVL LDLRAD4 EPHX1 SULT1C2 GGT1 F5 RIDA CPM RDH10 NHERF2 GJB2 ST3GAL1 OIT3 ITIH4 CREB3L3 GSN THBS4 SDC1 LDLR ALDH4A1 ONECUT2 IQGAP2 UGT2B4 FBP1 CYP4F12 SMOC1 AGA PPP1R3G STEAP1 OVGP1 HLA-A DUSP1 BLVRB C1S JAML SPTLC3 COMT TCEA3 H2AC20 C6 CD68 MPC1 RPL22L1 AFP DPYD CTSA ZDHHC14 ICAM4 NUCB2 CFB MGST2 GCGR PROZ TFF2 NUPR1 BHLHE40 SERPINA4 LRRC17 MAT1A CNGA1 TAPBP LMO2 BHMT ACOT12 PIPOX SPRYD4 ETV1 RHAG ECM1 SHBG CPN2 UGT2B10 PALMD STARD4 COL1A2 STARD6 RCL1 G6PC1 BEX1 RELN PLA2G7 SSTR2 DNAJC12 CFHR1 CD74 LPAR6 AADAC HPN BTD ARG1 RAMP1 DHCR24 MAGEH1 GSTM3 ERLN
Column: EMS151900-supplement-Figure_7_Source_Data.xlsx-Alignment_DEG-Unnamed_18

Genes (1186): AGTR1 TST CYP4A22 ST3GAL1 ACY3 CD302 CYP27A1 FERMT3 NDRG1 TGFBI COL2A1 RPL3 MAB21L4 FOXP2 MT-ATP6 THBS4 LECT2 SCN9A ITIH4 SMIM24 PRC1 ITIH1 C8A RELN FANCA TIE1 SPRY1 DAB1 RAMP2 SERPINI1 XPNPEP2 CLRN3 SCML1 CYP4F12 RBP2 KIF4A ELOVL2 KLF12 AMN PAOX MYCT1 PTTG1 LEPR FAM20A PCOLCE NR5A2 SCD GPLD1 CAT SERPING1 VSNL1 S100A12 CFH PCNA GLYAT H2BC5 LMF1 LRIG1 SPON2 CYB5A ENPP1 SOX6 ALDH1L1 SGIP1 HGFAC LEAP2 VTN FAM162A CORO1A MLXIPL ABCA6 LMO7 MAD2L1 MT-ND4 SPN RAMP1 ARHGAP11A KEL CDCA5 SELENBP1 CCDC198 SGCE TCP10L SLC27A3 GNG11 CFHR1 SMOC1 SERPINF2 OSBP2 ALDH4A1 SH3PXD2A H2AC8 ECH1 KNL1 CD53 PSME1 ORM1 HNF4A MET PROZ C1RL LARGE2 PGAM2 RDH16 MVD SLC17A4 CPB2 HCLS1 HOGA1 TMEM176A PLIN5 FCN2 IGFBP1 EPB42 SMC4 NCF4 TMPRSS6 MAFB FBP1 SKA3 HMMR HSD17B2 GNG2 COMT MCM5 ETV4 GFI1B CD7 H1-4 ATF5 CLEC2B PLK1 CHN2 ACSS1 AQP1 FRMD4B TXNRD2 MND1 SHMT1 SDC2 SH3TC1 SLC15A1 LAPTM5 ANGPTL8 IRF2 SLC22A7 HBM ACE2 TMEM176B CXCL14 SPC24 SLC16A9 SORBS2 IGFBP3 SULT1C2 CD93 KIT RGS18 ZEB2 KCNH2 MT1G SLC39A5 GSDMD GOLT1A RNF128 TAFA5 CPA3 ATP2B1 CXCL12 ERO1B PDIA3 TESC HHEX NIPAL1 FAH UCP2 CIDEB AGXT HSPB1 CD52 GJA4 HMGB2 CTSH HLA-A GATM TENM1 CLDN14 TMEM82 TMEM86B GREB1 HAL NUCB2 PLTP SLC15A4 HAO1 RCN3 ARG1 KRT6C GINS2 KIF23 SIL1 HLF RAPGEF5 C3 ITIH3 S100A4 PYROXD2 CASP8 INSIG1 CXCL3 CD14 ETFB TF ADH6 CYP4A11 SLC22A9 AKR1D1 IGFALS GMNN FEN1 ID2 ADGRE5 ANXA9 CPQ CDCA2 APOA1 HRC LPA ST8SIA3 SCG5 RAD51 TACC3 ZNF395 ATF7IP2 TMEM220 CYP2J2 PTPRH HMGCR RPS6 GPC3 PALMD CPVL GLUD1 CDCA3 PRG4 DLK1 F7 SERPINF1 SLC38A3 H2AC20 PON2 OIT3 EPB41L2 BEX1 DONSON HBG2 GZMK SLC7A9 H4C3 PYGL MT1H APOL3 SLCO4C1 CCL3 PAQR9 SHF TM7SF2 UGT2A3 ACOT2 SPC25 CSF3R WDR76 JAZF1 OTC SLC2A2 CDC25C SLC47A1 SERPINA5 SLC5A9 FADS2 ASL PLEK SORBS1 ACP5 APOC2 GLYATL1 RGN PPP1R3G HPGDS DYNLT5 TTR NGEF HSD17B7 GK CLYBL CDC25A MIS18BP1 CENPK APCS EEF1B2 ZBED6 RORA RAC2 BHMT PROS1 IGSF1 CCNB1 RGS10 ACAT2 ANGPTL3 POR HPR ICAM4 AIF1 NT5E AZGP1 HLA-DRA NINJ2 ALDOB FADS1 CMTM5 CYP8B1 KRT222 MAOB CLDN5 BUB1 AQP11 CYP51A1 SUCNR1 PPP2R2B DOCK8 KIF2C C1GALT1C1 ANPEP KLF2 GYPB HAMP FOLH1 SPRYD4 TYROBP CEBPA HEMGN CCL2 L3MBTL4 HGD LRRC61 BAAT PNMA3 GAS2 TAT FST GATA2 ETNK2 DNAJB9 TCEAL8 C6 HBA1 SOBP GATA1 STEAP1 GLT1D1 DHRS3 TDRD15 APOC3 MT1HL1 CD37 AZU1 NAGS GLTPD2 CENPW MXD3 NASP TAL1 EGFL7 ASB9 SACK1D SULT1C4 ADGRD1 UGT2B10 ABCC6 GJB1 CDK1 ANKRD37 MPC1 STXBP6 PF4 HGF LRRC17 KIF20B SLC51B MT-CO3 KHK GALT NR1H4 ASPDH MKI67 TSPAN7 SLC37A4 CNGA1 FCER1A LDB2 CAVIN2 CA2 PROX1 PSTPIP1 PRR15L ECM1 GSTA1 C4BPB PCLAF GPHA2 VIL1 ABCB11 CRYM PON3 CD68 SUCLG1 HADH CLDND2 ALDH1A1 SEMA4G SPTA1 HYAL1 CHCHD2 FGA TCIM PTN ASGR2 SULT1A2 G6PC1 PLGLB2 APOA2 ESPN RPL34 KRABD1 SDSL ETNPPL GYS2 RNASE2 MTTP FLT1 PAG1 ROBO1 C1orf21 IGF2 NPW IL1R2 TOP2A AVP CPS1 C2 DERL3 SORD ACSM2A DHRS7 PLPPR1 GNA15 S100A8 DEPDC1B AFM CFI CRYL1 MPV17L FCER1G MT-CYB KLB ERAP1 RPS3A AGT DHCR7 TIPE1 MAOA PPP1R16A PON1 PPP1R3C SSTR2 MEP1A LRRCC1 SULT2A1 ACOT13 ADH4 C1S NR1I3 CD4 PECR KNSTRN MTSS1 GOLIM4 NPR3 ACAT1 BIRC5 COL6A3 TTK HS3ST3B1 IHH FKBP7 MSR1 HJURP SORL1 SMLR1 CCNB2 OVGP1 PCSK9 SCARB1 CLDN19 HMGCS1 DUSP6 CDHR2 CIP2A SLC4A4 PDZK1 MT2A EFNA1 UGT2B4 HSP90B1 JAML AGA FABP1 IQGAP2 MPZL2 GADD45B MT1B BPIFB2 RASSF10 KIF15 HPX MNS1 SKAP1 TNFRSF14 MPO MCM4 NEU4 H2BC21 BHMT2 ENG PTPRN2 ANLN NAT8 CFB CDT1 H3C10 DEPDC1 AGMAT RPS23 TSPO2 MBNL3 RHAG SHCBP1 NHERF1 NREP CETP RBKS SARDH MUC3A PC H2BC9 F12 ABCG5 ASPG LMO2 RBP5 CRIP2 PPIB HRG SAA4 CDC20 SELENOP IL17RE SERPINA11 FBXO4 PKHD1 H1-2 STING1 PNPLA3 UGT2B7 AMDHD1 LGR5 HNRNPA1L2 CYP3A5 PBK FGFR2 C1orf115 RAD51AP1 CYTL1 ONECUT2 C4BPA ZWINT ETV1 KNG1 ECM2 CD74 NDC80 ZNF248 SLCO1B3 TNFRSF1B RBP4 LEFTY1 FGG MYC LMNB1 PLOD2 GSN KLKB1 SERPINA4 FGFR3 MBL2 GPD1 CYP4V2 CCDC34 EPHX1 BGN AGMO H3C8 SLC3A1 F10 C1QB BEND5 ARSL CNRIP1 A1BG FOXM1 FAM178B ACSS2 LYSMD2 CENPU DSCC1 DHCR24 TBX3 BCHE ITM2B ANKS4B TIMP3 FCN3 MAP7D2 C5 CA14 EPO CENPE WWOX FBXO5 RIDA SQLE ADD2 PRTN3 NFE2 SULT1E1 FAM13A NUF2 BKGD SLC43A3 TNNI2 MSMO1 EPHX2 ERP27 TFR2 DIPK1A LTBR ACSM3 CDO1 LYZ TMEM37 H2AJ NR0B2 MYBL2 RFESD CKAP2 GLDC CLEC4M CYP4F3 PRODH2 PDIA4 KIF20A ESCO2 SLC27A2 KLF1 ORM2 ITIH2 SERPINA1 APLNR PCK1 FLI1 MT1F HMGCS2 MOGAT3 SLC38A4 SLCO2B1 COL5A2 GCGR CCDC150 SERPINA7 LGALS2 DCDC1 HBB COX6A2 MGST2 PROC ACSF2 ACSM2B MARCHF2 CDCA7L FAM111A ARHGEF40 NEK2 SMC2 RHCE ACOX2 STEAP2 APOB DRC11 CGNL1 DHRS9 SLC22A25 TNNC1 SERPIND1 MT-ND2 HBQ1 ACSL4 FCGRT AURKB ACKR5 GHDC H4C11 TRIP13 SRGN PRLR MBNL1 ENO3 SRSF3 GGH ETFBKMT CTSF BTD PNP N4BP2L1 PGLYRP2 GLS2 FDFT1 CKAP2L PRAP1 FAM3B MT-ND1 FXYD1 HPD C1QA C8B SMIM5 ADH1B LYVE1 AGFG2 NCAPG CCR6 AKR1C2 SLC39A4 PDGFRB GAS2L3 GYPE CLMN ABCC2 SLC30A10 MCCD1 H1-5 CRHBP DBI CADPS2 NR2F1 ARHGEF39 GYPC NCAPH MASP2 CCL15 CENPM HSPA5 CLSPN SULT1A1 HPN PEG10 BCAM TMOD1 TRIM55 PLVAP FDPS UBE2C GP9 HABP2 A2M CLDN1 CP CCDC152 CDA HNRNPD MT1M LYL1 KIF11 SLC17A2 TFPI PPBP MYLK DGAT2 TSPAN8 PLG CDCA8 CPN1 CYP4F2 CDCA7 GFRA3 SLC22A3 LRRK2 ANK1 RASGRP2 STARD4 NAALADL2 EXOC3L4 MT-ND4L RPS4X SLC2A4 SERPINC1 IDI1 ITGA1 TMT1A ADRB2 SPINK2 HNRNPA1 ENPP7 ABCA8 SLC7A2 DHFR RETN MAGEH1 SYCE1L KIF14 SLCO1B1 CRPPA GPSM3 SLC13A5 MANF PRSS57 GCKR GPX3 PTPRS LOXL4 SERINC5 MT1A LPAR6 AADAC FCGR2A INHBE PCP4L1 APOM ACOT12 SOAT2 ZG16 APOA4 F5 GOT1 F2 FYB1 ABCA5 CA1 ABHD14B AKR1C4 CR1L HBZ MICALL2 C21orf58 PKMYT1 SLC16A11 PHYH RPL10A COL1A2 TSHZ2 ECHDC3 MASP1 CREB3L3 SPTLC3 HBA2 DNAJC22 GSTT2B DECR1 TCEA3 TM4SF4 PRDX4 FAXDC2 VWCE GRAMD2B POC1A LIPC TMT1B TK1 APBB1IP FETUB TAPBPL FGL1 CPN2 DLGAP5 COLEC11 GC STAB1 DPYS ATAD5 A1CF SLC17A9 MLLT3 IL1RN TROAP TPSAB1 RPL7A SERPINA6 MCM6 CENPH PEG3 OXT HBD CDKN3 TPX2 TMEM150C AHSP DCDC2 RBM43 LGALS3BP SNCA SRD5A3 ZMAT1 UHRF1 HNMT SPP2 HMGA2 SH2D4A HSD17B11 PUS7L CDHR5 RPS3 POMC NUSAP1 ST3GAL6 OIP5 ZEB1 SGO1 SLC25A47 KIZ GTSE1 IL40 ACADSB TSPAN32 CCL23 DNASE1L3 OLFML3 PLA2G1B CDH5 AHSG PLA2G7 KYNU H1-1 CKS2 SNORC SLC26A3 MAT1A WFIKKN1 PLA2G12B CD36 LRMDA MYO7A MT1X CROT MT-ND3 MT-ND6 TCEAL5 AKR1C1 ANG LAPTM4B CHST13 SLC25A18 SHBG KDELR3 PLGLB1 GJB2 ALDOC DIO3 TMEM97 HSPA1B IL1B DIO1 PPARG APOH ITPR2 C2orf72 F9 AGXT2 TAFA4 MEF2C GLYCTK DTL FXYD2 MMAB CD82 ACACB ADH1A DNAJB1 FMO5 DUSP9 ASS1 F13B ASPM GSTA4 CMYA5 RPL5 ICAM2 GNMT ESPL1 RNASE4 GMFG KIF18A UPK3A ATP2B2 RHBG ERLN KIFC1 MT1E APOC1 DEFA3 SERPINA10 CENPF ZFHX4 SLC1A2 CYP19A1 NTS LRG1 SLC4A1 HMGCL ADIRF RPS6KA3 ACMSD HMGB1 F11 PBLD GGT5 LST1 CPT1A PLEKHA2 ALB LIPA LGI4 CDHR3 GUSB CA12 ALDH8A1 DNAJA4 RRM2 NPC1L1 MAF LCAT AIG1 CDC6 ALAS2 AFP PCOLCE2 CCDC69 ITGA4 CLU LDLRAD4 FKBP11 ACADVL RARRES2 THRB PIK3C2G ZFP14 STARD6 NID1 HSPA1A NMU COL3A1 FGFR4 ERICH5 MYL4 FGB ABAT TM4SF5 MST1 UROC1 ACAA1 ONECUT1 SGK2 CTSO FYB2 NFIA FTCD ASF1B HSPA6 HJV TMEM139 MT-ND5 ZNF385B GPAM PAH SLC51A RCL1 SNAP25 KIF12 REEP6 MYOM1 TUBA1B KDR SPAG5 ART5 EVA1A HBG1 S100A1 HSD17B8 TCIRG1 HBE1 ARID5A APOA5 MS4A6A SLC22A31 CTSE SLC6A4 CCL4 IL1RAP SMIM1 LGALS1 LCN12 NRGN MGMT MAP2K6 GSTO1 THPO FAM151A CYP3A7 H1-3 BUB1B DNAJC12 RBP1 MSH6 CLEC1B FGF23 ITGB2 PDE3B LRRC32 SKIDA1 IGLL1 FRRS1 GGT1 FES DPYD STAB2 AFMID HSD3B7 VCAM1 RASSF5 SUGCT MT-ATP8 ST8SIA1 HAAO AQP3 IL17RB TDO2 GAMT DCN CA5A ROBO2 CCNA2 RPL7 SCARA3 GALK1 IRF8 MCM10 LXN NDRG2 CCND1 PIPOX GYPA TCF19 GPX7 RGS3 AMBP TFF2 TRIM47 PRIM1 EBP KITLG LDHD CD79B HLA-DRB1 VRK1 DDC FMO1 ASGR1
Column: EMS151900-supplement-Figure_7_Source_Data.xlsx-Alignment_DEG-Unnamed_30

Genes (20): SERPINA1 TTR ASS1 GSTA1 FABP1 AFP FGG FGB RBP4 APOC3 ASL PCK1 GLUL APOA1 G6PC1 CYP2E1 ALB FGA AHSG APOA4
Column: EMS151900-supplement-Supplementary_Information.pdf-3-Hepatocyte_hepatoblast

Genes (8): SOX9 SPP1 OPN3 KRT19 KRT7 KRT8 PROM1 HNF1B
Column: EMS151900-supplement-Supplementary_Information.pdf-3-Cholangiocyte

Genes (12): FCGR3A CETP MSR1 FCGR1A CD14 CD68 CLEC4F IRF7 CSF1R MARCO TLR4 SPIC
Column: EMS151900-supplement-Supplementary_Information.pdf-3-Kupffer_cell

Genes (17): ADGRF5 IL1A DNASE1L3 DLC1 CRHBP CLEC4G LDB2 KDR STAB1 OIT3 F8 HES1 FCN3 STAB2 GNG11 PECAM1 PLPP3
Column: EMS151900-supplement-Supplementary_Information.pdf-3-Endothelial_cell

Genes (9): HAND2 DCN GFAP ECM1 LRAT ACTA2 RBP1 PDGFRB COL1A1
Column: EMS151900-supplement-Supplementary_Information.pdf-3-Stellate_cell

Genes (19): KRT7 VIM GSTA1 CD68 KRT19 XK PECAM1 HNF4A SOX9 ARG1 HPX AKR1C1 KRT18 AFP SPINK1 ALB C3 PTPRC SERPINA1
Column: EMS151900-supplement-Supplementary_Information.pdf-5-Gene

Genes (16): DES RSPO3 PDGFRB NOTCH2 DLK1 WNT2B LGR5 DLL4 GDF10 EPCAM ERBB3 DKK1 LRP5 ALB WNT4 KDR
Column: EMS151900-supplement-Supplementary_Information.pdf-6-Gene

Genes (42): NFIC CRY1 ESR1 GDA G6PC1 LRP1 HP ATF5 HNF4G CYP4B1 ABTB2 AFP KRT19 AR MAOB GLUL BMAL2 C1R CYP3A4 BMAL1 NFIA APOB MAOA KRT7 HLX NNMT AOX1 CUX2 ALB HPD HLF NFIB MAFB ATOH8 MDFIC CYP3A7 ARID5A CES2 LGR5 KAT2B L3MBTL4 CRIP2
Column: EMS151900-supplement-Supplementary_Information.pdf-7-Gene

Genes (25): PER2 SLC25A47 PROX1 TSHZ2 PARP12 ZNF385B NR1H4 PPARG ZNF619 SAA2 PAX8 RARRES2 RPLP0 RORA RARA TBX15 RXRA SAA1 PPARA SIRT5 PARP10 ZFHX4 SERPINA1 SOX9 STAT5A
Column: EMS151900-supplement-Supplementary_Information.pdf-8-NPAS2

Paper: PMC7617064 (part 20 of 20)
